Paper: PMC3873425
Source: Rummagene, which extracts columns of genes from supplementary tables. Genes are given as human symbols even where the study used another organism, and not in the table's order.

Column: pone.0084854.nxml--Gene
Caption: by computer control with β-actin gene as an internal reference. The primer sequences as **Table 3**  Primer sequencesβ-actinCDK1CDK2CDK4MCM2MCM3MCM4EIF3aRPN2
Genes (7): CDK1 CDK2 CDK4 MCM2 MCM3 MCM4 RPN2
